Paper: PMC5605334
Gene lists read by software from the paper's tables and supplementary files (Rummagene). Names were converted to human gene symbols, whatever the organism studied; row order is not kept.

Column: WJGO-9-341.nxml--Gene
Caption: regions of several individual genes in GEP-NETs warrant discussion, including RASSF1A, INK4a/P16, TIMP3, MGMT, IGF**2**  Methylation profiles in neuroendocrine tumorsRASSF1INK4a/p16MGMTTIMP-3UCHL-1IGF2MLH1LINE-1Alu
Genes (6): IGF2, MGMT, MLH1, RASSF1, TIMP3, UCHL1
